Paper: PMC13539231
Gene lists read by software from the paper's tables and supplementary files (Rummagene). Names were converted to human gene symbols, whatever the organism studied; row order is not kept.

Column: mmc1.docx-7-Gene
Genes (39): ACVR1 ARHGAP26 ATP2B1 CACNA1D CAPN13 CASZ1 CENPQ CFDP1 CNNM2 COL4A2 CUBN CUX2 DCP1B DNM2 FGF5 GRK5 HDAC7 ITGB5 JPH3 KCNK3 LPA LSP1 MPPED1 MSH3 NCOR2 NTM PDE3A PIK3C2B PITX2 PMF1 RBFOX1 SH3PXD2A TGFBR3 TTC28 TYSND1 WNT2B ZFPM2 ZNF345 ZNF475
